Paper: PMC9208081
Source: Rummagene, which extracts columns of genes from supplementary tables. Genes are given as human symbols even where the study used another organism, and not in the table's order.

Column: MOL2-16-2396-s013.xlsx-supplementary_table_S4-Unnamed_1
Caption: drug treatments, we screened for druggable targets based on WES data (Fig. 2C, Table **S4**)  Table S4. Colorectal cancer related pathway gene mutation in LGK974 sensitive organoid  Click here for additional data file
Genes (37): NRAS, PIK3R1, FZD10, AMER1, SMAD2, ACVR2A, RNF43, DKK2, TCF7L2, FBXW7, ERBB3, ACVR1B, ATM, PTEN, TCF7, SOX9, SMAD3, MYC, APC, DKK3, ERBB2, ARID1A, DKK4, AXIN2, DKK1, BRAF, CTNNB1, TGFBR1, IGF2, IGF1R, SMAD4, TP53, IRS2, KRAS, TGFBR2, LRP5, PIK3CA
